Paper: PMC11875162
Gene lists read by software from the paper's tables and supplementary files (Rummagene). Names were converted to human gene symbols, whatever the organism studied; row order is not kept.

Column: mmc2.xlsx-Table_S2-Unnamed_13; mmc2.xlsx-Table_S5-Unnamed_2
Genes (23): LMX1B, LCORL, CMKLR2, ADAMTSL3, FTO, PMAIP1, EFNA5, BDNF, CAST, GPR61, PTBP2, RPTOR, LEPR, MAP2K5, SNU13, LSM14A, ADCY3, FAM120AOS, SLC39A8, PFKP, CADM1, TFAP2B, CALCR

Column: mmc2.xlsx-Table_S4-Unnamed_4; mmc2.xlsx-Table_S4-Unnamed_13
Genes (81): VPS35L, GSTM4, MEI1, C1QL4, KNOP1, SREBF2, ALKAL2, LEPR, HOXB6, FKBP11, ERAP1, PTBP2, GPRC5B, ZSCAN2, WNK2, POLR3H, AQP5, PNPO, WBP2NL, ADSL, FPGT, ADCY9, TNFRSF13C, XPNPEP3, LIN7C, ALPK3, SPATS2, NPTX1, SEC16B, MED28, ADAM23, MC4R, GSTM1, SLC71A2, IRX3, LMX1B, L3MBTL2, ZNF592, GPR61, FTO, LSM14A, AMIGO1, TMC5, GSTM3, HOXB3, TUBA1C, FAIM2, SHISA8, DCAF16, IQCK, HOXB2, WDR73, PSRC1, CYP2D6, GALNT10, PRR15L, MRPL10, HOXB5, HMGA2, FAM120AOS, CADM1, RFESD, NEGR1, NAGA, TNNI3K, CMKLR2, HOXB7, SYT17, PRPH, PCSK1, LRRIQ3, SNU13, CCDC134, RPTOR, TFAP2B, LCORL, GSTM2, DRC2, TROAP, EFNA5, NMB
